Source: Rummagene, which extracts columns of genes from supplementary tables. Genes are given as human symbols even where the study used another organism, and not in the table's order.

Genes (14): AKT3, BAG4, EP300, FGFR1, MAP3K11, MAPK3, MEF2C, PAK6, PPP2R2A, RELA, RPTOR, STAT6, TAB1, TAOK2
Column: EMBJ-41-e111192-s009.xlsx-Sheet1-symbol; EMBJ-41-e111192-s009.xlsx-Sheet1-werling_brainspan_hgnc_symbol
Caption: sets and computed the P values for enrichment with hypergeometric tests (Datasets EV1 and **EV2**)  Dataset EV2  Click here for additional data file

Genes (13): AKT3, BAG4, EP300, FGFR1, MAP3K11, MAPK3, MEF2C, PPP2R2A, RELA, RPTOR, STAT6, TAB1, TAOK2
Column: EMBJ-41-e111192-s009.xlsx-Sheet1-ensembl
Caption: sets and computed the P values for enrichment with hypergeometric tests (Datasets EV1 and **EV2**)  Dataset EV2  Click here for additional data file

Genes (5): EP300, FGFR1, MAPK3, MEF2C, TAOK2
Column: EMBJ-41-e111192-s009.xlsx-Sheet1-sfari_gene-symbol; EMBJ-41-e111192-s009.xlsx-Sheet1-sfari_ensembl-id
Caption: sets and computed the P values for enrichment with hypergeometric tests (Datasets EV1 and **EV2**)  Dataset EV2  Click here for additional data file

Genes (13): AKT3, BAG4, EP300, FGFR1, MAP3K11, MAPK3, MEF2C, PAK6, PPP2R2A, RELA, RPTOR, TAB1, TAOK2
Column: EMBJ-41-e111192-s009.xlsx-Sheet1-werling_prenatal_hgnc_symbol
Caption: sets and computed the P values for enrichment with hypergeometric tests (Datasets EV1 and **EV2**)  Dataset EV2  Click here for additional data file

Genes (40): ANXA1, ARID1B, ARID2, BRAF, BTRC, CACNA2D3, CDON, CREBBP, CSNK2A1, CTNNB1, DNAH10, EP300, FBN1, FGFR1, HNRNPK, HRAS, KAT2B, MAPK3, MEF2C, MTOR, PAX6, PER2, PIK3CA, PIK3R2, PPP2CA, PRKCA, PTGS2, PTPN11, RAC1, RPS6KA3, SERPINE1, SKI, SMAD4, SMARCA4, SMARCC2, SMURF1, TAOK2, TRIM33, WWP1, ZBTB16
Column: EMBJ-41-e111192-s011.xlsx-Sheet1-symbol; EMBJ-41-e111192-s011.xlsx-Sheet1-ensembl; EMBJ-41-e111192-s011.xlsx-Sheet1-sfari_gene-symbol; EMBJ-41-e111192-s011.xlsx-Sheet1-sfari_ensembl-id
Caption: identified gene sets and computed the P values for enrichment with hypergeometric tests (Datasets **EV1**)  Dataset EV1  Click here for additional data file

Genes (39): ANXA1, ARID1B, ARID2, BRAF, BTRC, CACNA2D3, CDON, CREBBP, CSNK2A1, CTNNB1, DNAH10, EP300, FBN1, FGFR1, HNRNPK, HRAS, KAT2B, MAPK3, MEF2C, MTOR, PAX6, PER2, PIK3CA, PIK3R2, PPP2CA, PRKCA, PTGS2, PTPN11, RAC1, RPS6KA3, SKI, SMAD4, SMARCA4, SMARCC2, SMURF1, TAOK2, TRIM33, WWP1, ZBTB16
Column: EMBJ-41-e111192-s011.xlsx-Sheet1-werling_brainspan_hgnc_symbol
Caption: identified gene sets and computed the P values for enrichment with hypergeometric tests (Datasets **EV1**)  Dataset EV1  Click here for additional data file

Genes (36): ANXA1, ARID1B, BRAF, BTRC, CACNA2D3, CDON, CREBBP, CSNK2A1, CTNNB1, DNAH10, EP300, FGFR1, HNRNPK, HRAS, KAT2B, MAPK3, MEF2C, MTOR, PAX6, PER2, PIK3CA, PIK3R2, PPP2CA, PRKCA, PTGS2, PTPN11, RPS6KA3, SKI, SMAD4, SMARCA4, SMARCC2, SMURF1, TAOK2, TRIM33, WWP1, ZBTB16
Column: EMBJ-41-e111192-s011.xlsx-Sheet1-werling_prenatal_hgnc_symbol
Caption: identified gene sets and computed the P values for enrichment with hypergeometric tests (Datasets **EV1**)  Dataset EV1  Click here for additional data file

Paper: PMC9713716
